Paper: PMC5953478
Source: Rummagene, which extracts columns of genes from supplementary tables. Genes are given as human symbols even where the study used another organism, and not in the table's order.

Column: pgen.1007327.s002.docx-0-Disease_gene; pgen.1007327.s001.docx-0-Causal_gene
Caption: manifested in different tissues, resulting in 93 pairs of causal genes and disease tissues (**S2 Table**)  The causal genes, paralogs and respective disease-manifesting tissues.(DOCX)  Click here for additional data file
Genes (81): CHRNB1, CST3, ITM2B, CACNA1S, GPSM2, JUP, NAGA, SLC25A4, KRT14, PRKAR1A, DMD, AUH, DOCK6, CACNA1A, ATCAY, KIF7, CACNA1C, ATP2A2, LMNA, SOX9, GJA1, MITF, LAMC2, CAV3, ZIC3, JAG1, DNAJC5, KIF21A, NOTCH3, KRT10, LAMA2, DYSF, LAMA3, KRT17, MYH3, EGR2, PRKAG2, DNAJC19, RYR1, GNAI2, CPS1, CHMP1A, VLDLR, TGFBR1, CSRP3, CRYAB, SCN8A, FLNA, SGCD, KRT1, TOR1A, PTCH2, BRAF, APP, ACTA1, TF, FBN1, ANK2, DES, NTRK1, OPHN1, KRT5, SNAI2, SLC6A8, PMM2, TNNI3, KCNJ2, TPM2, PTCH1, TPM1, GATA4, TYRP1, CTSD, RYR2, ENPP1, PTPN11, ABHD5, COL1A1, MYO7A, FGFR2, VRK1

Column: pgen.1007327.s002.docx-0-Paralog
Genes (185): RYR3, KCNJ8, KRT19, KCNJ11, MYH10, LAMA1, GNA11, PTPN6, ARHGAP26, CACNA1C, KCNJ12, MYH11, GNAO1, CHRNB2, EGR3, KCNJ5, SCN4A, TOR1B, KIF21B, KRT10, PMM1, SCN3A, SOX8, DNAJC15, TFE3, NAPSA, ITM2C, SCN11A, KRT2, ENPP3, FGFR4, KRT74, FLNC, MYH2, PRPH, CSRP1, KRT31, TNNI1, ABHD4, MYH7B, ACTG1, FLNB, KRT4, ACTG2, MYO7B, RYR2, ACVR1C, KRT27, SLC6A6, KRT6B, CACNA1F, NOTCH1, TPM1, SOX10, CACNA1D, ZIC2, KCNJ14, KCNJ6, ACVRL1, LMNB2, SCN1A, TNNI2, TPM2, NOTCH2, SLC6A1, CHMP1B, MYH15, KRT6A, GLA, FGFR1, GNA14, KRT15, PTCH1, ATP2A3, COL5A3, DCT, FBN2, GNAI3, GATA5, MYH7, ARAF, ACTB, KRT79, NTRK2, RAF1, KIF27, TPM3, SGCZ, LMNB1, SLC6A12, ARHGAP10, SLC6A13, LAMA5, LDLR, VIM, TPM4, MYH9, APLP2, ZIC4, KRT34, JAG2, LRP8, KRT17, COL11A2, COL3A1, ZIC5, GNAZ, ZIC1, GPSM1, COL1A2, HSPB6, KCNJ9, GFAP, ACTC1, ACVR1B, MYH6, SCN7A, ACTRT3, ACTA2, KRT8, SCN9A, SLC25A5, PRKAG1, CACNA1B, CACNA1E, KRT14, KCNJ3, MYH1, ACVR1, KRT72, LAMC1, GATA6, VRK2, GJA3, BMPR1A, ANK3, BNIP2, CAV1, RYR1, HSPB1, GNAQ, CST2, SCN5A, KRT25, COL5A1, BMPR1B, KRT16, KRT7, SNAI1, ARHGAP42, DOCK7, UTRN, DNAJC5G, CAD, GNA15, GJA4, SLC6A11, KRT13, FGFR3, KRT24, KCNJ16, ATP2A1, SCN2A, DOCK8, FBN3, PRKAR1B, MYOF, NTRK3, CTNNB1, KRT5, CACNA1A, INA, CACNA1S, SLC25A6, GNAI1, COL5A2, ECHDC2, PTCH2, ENPP2, KRT1, COL11A1, SGCG, SNAI3, KCNJ4, MELTF

Column: pgen.1007327.s003.xlsx-גיליון1-Unnamed_1
Caption: with traumatic injury as cause of death were included as proxy for healthy tissues (**S3 Table**)  The read counts and samples used in this study.(XLSX)  Click here for additional data file
Genes (232): KRT10, OPHN1, VIM, DES, KRT4, GFAP, BRAF, MYO7A, CSRP3, TNNI2, SOX8, INA, KRT5, ACVR1C, LAMA2, ACVR1B, APLP2, KIF27, DNAJC15, FGFR4, KRT34, KRT19, NAPSA, MYH9, ECHDC2, FGFR2, GJA1, GNAZ, KCNJ6, SCN11A, ATP2A3, CST2, KCNJ12, GPSM1, KIF21B, COL1A1, ITM2C, SOX9, PTCH2, ARHGAP42, KRT2, NOTCH2, KCNJ5, KRT15, KRT74, CACNA1E, GJA3, MYH7B, KCNJ3, DMD, SNAI1, SLC6A11, KRT8, TPM4, ARHGAP10, MYH7, KRT13, MYH3, KRT6A, KRT24, FBN2, SNAI2, APP, DNAJC19, KCNJ8, GNAI1, JAG1, SLC25A5, ARHGAP26, ITM2B, LMNB2, SOX10, PTPN6, ZIC4, CTSD, SGCG, LMNB1, ARAF, GJA4, KCNJ2, ABHD4, KIF21A, KRT31, CTNNB1, MYH2, SCN2A, ACTA1, NTRK3, BNIP2, PTPN11, CAV1, GATA4, ENPP3, JUP, TFE3, CAV3, ACTC1, GNAI2, MYO7B, RYR3, VLDLR, JAG2, TOR1B, CACNA1C, KRT25, SCN3A, PMM1, KRT14, SGCZ, ATCAY, TYRP1, KCNJ4, ENPP2, SGCD, FBN3, ZIC1, GNA14, COL11A2, DNAJC5G, KRT7, DOCK6, CACNA1B, CST3, RAF1, TOR1A, TPM2, KRT27, COL3A1, MYH6, TNNI3, GNAO1, NTRK2, ABHD5, KRT17, GNA11, PRKAG2, SLC6A12, MITF, CRYAB, EGR2, ACTG2, CACNA1A, FGFR1, PRKAR1A, LDLR, NAGA, FLNC, GLA, UTRN, HSPB6, SCN9A, DOCK8, SLC6A8, MYOF, SCN8A, DNAJC5, BMPR1B, NOTCH3, GPSM2, DOCK7, SLC25A4, KCNJ14, LMNA, SCN1A, ACTG1, TPM3, KRT16, AUH, ATP2A2, PMM2, KCNJ11, ACTRT3, NOTCH1, SCN5A, TNNI1, BMPR1A, GNA15, EGR3, COL5A2, CACNA1D, CHMP1A, PRPH, KIF7, DCT, PRKAR1B, RYR2, KCNJ9, FGFR3, KRT6B, MYH11, SNAI3, MYH15, KRT1, COL5A3, GNAI3, SLC6A13, SCN4A, DYSF, ZIC2, MYH10, SLC25A6, GNAQ, ACVRL1, FLNB, CHMP1B, ENPP1, RYR1, LAMA1, TGFBR1, KRT79, ACVR1, NTRK1, GATA5, COL11A1, CACNA1F, PTCH1, FBN1, ACTA2, COL1A2, ZIC3, LRP8, SLC6A6, ATP2A1, SLC6A1, TPM1, CSRP1, FLNA, SCN7A, ACTB, KRT72, PRKAG1, COL5A1
